Paper: PMC12435897
Source: Rummagene, which extracts columns of genes from supplementary tables. Genes are given as human symbols even where the study used another organism, and not in the table's order.

Column: NIHMS2076408-supplement-MMC1.xlsx-Sheet1-chemokine
Genes (46): CCL1, CCL11, CCL13, CCL14, CCL15, CCL16, CCL17, CCL18, CCL19, CCL2, CCL20, CCL21, CCL22, CCL23, CCL24, CCL25, CCL26, CCL27, CCL28, CCL3, CCL3L1, CCL4, CCL4L1, CCL5, CCL7, CCL8, CX3CL1, CXCL1, CXCL10, CXCL11, CXCL12, CXCL13, CXCL14, CXCL16, CXCL17, CXCL2, CXCL3, CXCL5, CXCL6, CXCL8, CXCL9, PF4, PF4V1, PPBP, XCL1, XCL2

Column: NIHMS2076408-supplement-MMC1.xlsx-Sheet1-gpcr
Genes (24): ACKR1, ACKR2, ACKR3, ACKR4, CCR1, CCR10, CCR2, CCR3, CCR4, CCR5, CCR6, CCR7, CCR8, CCR9, CCRL2, CX3CR1, CXCR1, CXCR2, CXCR3, CXCR4, CXCR5, CXCR6, GPR35, XCR1

Column: NIHMS2076408-supplement-MMC3.xlsx-Supplementary_Table_3-protein; NIHMS2076408-supplement-MMC4.xlsx-Supplementary_Table_4-gene_symbol
Genes (69): ACKR1, ACKR2, ACKR3, ACKR4, CCL1, CCL11, CCL13, CCL14, CCL15, CCL16, CCL17, CCL18, CCL19, CCL2, CCL20, CCL21, CCL22, CCL23, CCL24, CCL25, CCL26, CCL27, CCL28, CCL3, CCL3L1, CCL4, CCL4L1, CCL5, CCL7, CCL8, CCR1, CCR10, CCR2, CCR3, CCR4, CCR5, CCR6, CCR7, CCR8, CCR9, CCRL2, CX3CL1, CX3CR1, CXCL1, CXCL10, CXCL11, CXCL12, CXCL13, CXCL14, CXCL16, CXCL17, CXCL2, CXCL3, CXCL5, CXCL6, CXCL8, CXCL9, CXCR1, CXCR2, CXCR3, CXCR4, CXCR5, CXCR6, PF4, PF4V1, PPBP, XCL1, XCL2, XCR1

Column: NIHMS2076408-supplement-MMC5.xlsx-CK_GENEATLAS-Gene; NIHMS2076408-supplement-MMC5.xlsx-CK_GENEATLAS-EnsembleID; NIHMS2076408-supplement-MMC5.xlsx-CK_GENEATLAS-gene_symbol
Genes (54): ACKR1, ACKR2, ACKR3, ACKR4, CCL1, CCL11, CCL13, CCL17, CCL19, CCL2, CCL20, CCL22, CCL24, CCL25, CCL26, CCL27, CCL28, CCL7, CCL8, CCR1, CCR10, CCR2, CCR3, CCR4, CCR6, CCR7, CCR8, CCR9, CCRL2, CX3CL1, CX3CR1, CXCL1, CXCL10, CXCL11, CXCL12, CXCL14, CXCL16, CXCL17, CXCL2, CXCL3, CXCL5, CXCL6, CXCL9, CXCR1, CXCR2, CXCR3, CXCR4, CXCR5, CXCR6, PF4, PF4V1, XCL1, XCL2, XCR1
